Paper: PMC6451862
Gene lists read by software from the paper's tables and supplementary files (Rummagene). Names were converted to human gene symbols, whatever the organism studied; row order is not kept.

Column: ijcn-13-125.nxml--Unnamed_1
Caption: in the selected nodes based on closeness and stress was introduced as crucial proteins (**Table 2**)  The crucial nodes considering a hub or bottleneck gene included in the selected nodes based on closeness and stressdystrophinutrophintitindynamin 2ryanodine receptor 1 (skeletal)
Genes (5): DMD, DNM2, RYR1, TTN, UTRN

Column: ijcn-13-125.nxml--Unnamed_3
Genes (10): DMD, DNM2, ILF2, MB, MYOD1, RYR1, STAU1, TTN, UTRN, VCL

Column: ijcn-13-125.nxml--Unnamed_5
Genes (10): CAV3, DAG1, DMD, DNM2, GPR17, GRM3, RYR1, SNTA1, TTN, UTRN

Column: ijcn-13-125.nxml--Unnamed_7
Genes (10): DMD, DNM2, ILF2, MYOD1, MYOG, RYR1, STAU1, TRIM32, UTRN, VCL
